Paper: PMC8261504 (part 110 of 183)
Source: Rummagene, which extracts columns of genes from supplementary tables. Genes are given as human symbols even where the study used another organism, and not in the table's order.

Column: ADVS-8-2101458-s006.xlsx-S_Table_8_1_TCGA-Unnamed_80
Caption: Supporting Table 8.1  Click here for additional data file
Genes (1437): AASS, ABCA8, ABCD4, ABCG1, ABCG2, ABHD4, ABHD6, ABI1, ACACA, ACAD8, ACAT1, ACIN1, ACLY, ACOX2, ACSL1, ACSL5, ACTB, ACTC1, ACTL6A, ACTN1, ACTN2, ACTN3, ACY1, ADAM19, ADAM23, ADAM9, ADARB1, ADCY1, ADCY5, ADCY7, ADGRF5, ADGRL4, ADH1C, ADO, ADPRH, AFAP1, AGPS, AHCTF1, AHCY, AHNAK2, AIPL1, AK1, AKAP12, AKAP5, AKR1B1, AKT1, ALDH3A2, ALDH5A1, ALG3, ALG8, AMN, ANAPC16, ANAPC2, ANGPTL3, ANKRD26, ANKS1A, ANPEP, ANXA1, ANXA2R, AOPEP, AP1G2, AP2A1, AP2A2, AP4E1, APBA2, APC, APOC1, APOE, AQP1, AQP11, AQP3, ARF6, ARHGAP1, ARHGAP20, ARHGAP25, ARHGEF10, ARHGEF11, ARHGEF12, ARHGEF16, ARHGEF17, ARHGEF18, ARID1A, ARK2N, ARL2BP, ARL4C, ARMC6, ARNT2, ARPP21, ARSH, AS3MT, ASAP3, ASB11, ASCL2, ASNS, ASPM, ASPRV1, ASRGL1, ATAD3A, ATF2, ATIC, ATP1A2, ATP1B3, ATP2C1, ATP5F1D, ATP5MK, ATP5PD, ATP6V0D1, ATP6V1B1, ATP6V1G2, ATP8B1, ATR, AZGP1, B4GALT1, BACE1, BACH1, BAD, BAG1, BAK1, BAP1, BARHL1, BAZ2A, BCAR1, BCAT1, BCL11B, BCL2, BCL2A1, BCL2L1, BCL2L11, BCL3, BDH2, BEST1, BHLHE40, BID, BKGD, BLK, BLOC1S1, BLVRB, BMF, BMI1, BMP4, BMP7, BMPR1B, BNIP1, BPNT2, BRCA1, BRDT, BRWD1, BST2, BTK, C1QB, C1QBP, C1QC, C1QTNF4, C20orf204, C20orf96, C3orf38, C4BPA, CA12, CA2, CAB39L, CABCOCO1, CACNA1H, CACNG3, CAD, CALHM2, CALM2, CALM3, CALML3, CALML6, CAMK2G, CANX, CAPN3, CAPN6, CARS1, CASP1, CASP3, CASP7, CAST, CATIP, CAVIN3, CBS, CCL1, CCL19, CCL2, CCL21, CCL23, CCL28, CCL4, CCN2, CCNB2, CCND3, CCNE1, CCNE2, CCNG2, CCNK, CCR8, CCT4, CCT7, CD19, CD1E, CD22, CD2BP2, CD33, CD44, CD53, CD59, CD74, CD80, CD99, CDC16, CDC20, CDC23, CDC25A, CDC25B, CDC40, CDC5L, CDC6, CDC7, CDC73, CDCA5, CDH1, CDH11, CDH15, CDK1, CDK17, CDK4, CDK6, CDK8, CDKN1A, CDKN2C, CDKN3, CEMIP, CENPE, CENPM, CENPQ, CENPU, CENPW, CEP112, CEP152, CEP55, CERS5, CES3, CFAP61, CFAP69, CFLAR, CHAF1A, CHCHD3, CHPF, CHRDL2, CHUK, CISD1, CKAP5, CLDN1, CLDN11, CLDN22, CLEC10A, CLEC16A, CLEC3B, CLIC1, CLIC5, CLK1, CLOCK, CMTM6, CNN1, CNOT8, CNOT9, CNTD1, COL14A1, COL16A1, COL1A1, COL2A1, COL4A5, COL5A1, COPRS, COPZ1, CORO1C, COTL1, COX16, COX5A, COX6B1, COX7B, CP, CPE, CPOX, CRADD, CREB3L2, CREB5, CRIP1, CRISP3, CRKL, CRYBB2, CSAD, CSF2, CSNK1A1, CSPG5, CSRNP3, CST4, CST6, CTDSP2, CTPS1, CTSB, CTSH, CTU2, CX3CL1, CXCL11, CXCL14, CXCL16, CXCL5, CXCL6, CXCL9, CYB5R2, CYB5R3, CYBB, CYP11B1, CYP20A1, CYP26A1, CYP3A43, CYP46A1, CYP4F12, CYP4V2, CYP51A1, CYP8B1, CYRIB, CYSLTR1, DAB2, DAP3, DAXX, DBN1, DCAF8, DCN, DCPS, DCUN1D1, DDIT4, DDR1, DDR2, DDX60, DEFB115, DENND11, DFFA, DICER1, DIPK2A, DIRAS3, DLC1, DMBX1, DMD, DNA2, DNAJB1, DNAJB5, DNAJB9, DNAJC1, DNAJC10, DNAJC12, DNAJC2, DNAJC21, DNAJC4, DNM3, DNMT3B, DOCK1, DPP4, DPT, DTNA, DUSP22, DUSP3, DUSP5, DYNLRB2, DYRK1A, DZIP3, E2F1, E2F5, E2F8, EAF1, EDN2, EED, EEF1AKMT1, EEF1B2, EEF2, EFCAB13, EFNA3, EGF, EGFL7, EGR1, EHHADH, EIF2AK1, EIF3A, EIF3G, EIF3J, EIF3K, EIF4EBP1, EIF5A, ELANE, ELF1, ELF4, ELMO1, ELMO2, ELMOD1, ELOF1, ELOVL2, EMP2, ENDOD1, ENG, ENO2, ENPP1, ENTPD1, ENTPD3, EOLA1, EPB41L4B, EPHB2, EPHX2, EPOR, EPX, ERAP1, ERBB2, ERBB3, ERC1, EREG, ESR1, ESR2, ETFA, ETS2, EVI2A, EVI5, EXOC6B, EXOSC2, EXPH5, F2RL2, FAAP20, FABP5, FAM50A, FAM89B, FAXC, FBLN1, FBXO25, FGD3, FGF13, FGF6, FGFR2, FGL2, FGR, FHL1, FIBIN, FILIP1, FIP1L1, FLAD1, FLI1, FLNC, FLRT1, FLRT2, FMO4, FN1, FNDC3A, FRMD4A, FRZB, FUT4, FUT8, FXYD3, FYN, G0S2, G3BP1, GABARAPL1, GABBR2, GABRA5, GABRB2, GABRP, GADD45A, GADD45B, GALNT3, GALNT7, GART, GAS2, GAS2L3, GAS7, GASK1B, GATA3, GCKR, GCNT3, GCSH, GDF6, GID8, GIMAP5, GINS1, GJB7, GLRX, GMPS, GNAI1, GNAL, GNAO1, GNB1, GNB3, GNB5, GNE, GNG11, GNG4, GNG5, GNPTAB, GNPTG, GNS, GOLGA4, GOPC, GPATCH2, GPI, GPR107, GPR37, GPR37L1, GPR65, GPRC5A, GPX3, GREB1, GRIA1, GRK5, GSN, GSTA4, GSTO2, GTF2IRD1, GTF3A, GTF3C3, GTPBP2, GUCA2B, GUCY1A2, GUCY2C, GYG1, GYG2, GYPE, GZMK, H2BC5, H3-3A, H3C12, H3C3, H3C8, H4C12, H4C2, HACD3, HACL2, HADH, HAL, HASPIN, HBG1, HDAC1, HDAC2, HDAC5, HDAC8, HEATR3, HEMGN, HEPACAM, HEXA, HIPK3, HLA-A, HLA-DMA, HLA-DMB, HLA-DOA, HLA-DQA2, HLA-DQB1, HLA-DRB1, HLA-DRB3, HLA-DRB4, HLA-E, HMG20A, HMGA2, HMGB1, HMGB2, HMGCR, HMGCS1, HMGN1, HNMT, HNRNPA2B1, HNRNPH1, HNRNPK, HNRNPL, HNRNPU, HOOK3, HOPX, HOXA4, HOXB6, HOXC4, HPCAL1, HPS5, HRAS, HRG, HSF2, HSP90B1, HSPA12A, HSPA1L, HSPA2, HSPA9, HSPB1, HSPE1, HTR3C, IAH1, IAPP, IARS2, ID3, IDH2, IFI27L2, IFI44, IFI6, IFIH1, IFIT2, IFIT3, IFIT5, IFITM2, IFITM3, IFNA6, IFNB1, IFNG, IFNLR1, IFT57, IGBP1, IGFALS, IGFBP5, IKBIP, IKBKE, IKBKG, IKZF5, IL11, IL17RB, IL1B, IL1R2, IL1RAP, IL2RA, IL6R, IL7, IL7R, ILF3, IMPA2, INAVA, INCENP, ING4, ING5, INHBA, INPP4A, INPP4B, INPP5A, INSIG1, INSRR, INTS12, IQGAP1, IRAG1, IRF2, IRF4, IRF6, IRF7, IRS4, ISG20, ITGA3, ITGA4, ITGA6, ITGA7, ITGA8, ITGA9, ITGAD, ITGAE, ITGAL, ITGB5, ITM2C, ITPR1, JUN, KAT6A, KATNBL1, KBTBD11, KBTBD8, KCNAB1, KCNK1, KCNMB1, KCNS1, KCTD10, KCTD12, KCTD9, KDM4B, KDM4C, KDM5B, KGD4, KHNYN, KHSRP, KIF15, KIF1C, KIF20B, KIF2A, KIF2C, KIR2DS1, KLF4, KLF5, KLK3, KLRK1, KPNA2, KRT10, KRT14, KRT16, KRT18, KRT7, KRT8, KRTAP20-2, LAG3, LAMA2, LAMA5, LAMB4, LAP3, LARP7, LBR, LBX1, LCP1, LCP2, LDB3, LEPR, LGALS4, LGI3, LHFPL2, LHPP, LHX5, LIMA1, LIMD1, LMNB1, LMO2, LMO7, LONRF2, LOXL3, LPA, LPAR4, LPIN2, LPL, LRP1, LRP5, LRRC42, LRRC59, LRRC8C, LRRC8E, LRRCC1, LRRN4CL, LSM14B, LSM4, LSM6, LTBP3, LY75, LYN, LYPD3, LYVE1, MACC1, MAEA, MAF, MALT1, MAMLD1, MAOA, MAP2K2, MAP2K4, MAP3K1, MAP3K14, MAP3K5, MAPK1, MAPK14, MAPK3, MAPK7, MAPKAPK3, MAPRE1, MAPRE2, MARCKS, MARCO, MB21D2, MBD3L1, MCC, MCCC2, MCM2, MDFI, MDM4, MED17, MED29, MED7, MED8, MEIS1, MEIS2, MET, METAP1, METTL1, METTL22, METTL3, MGLL, MGP, MIB1, MIEN1, MIGA2, MIPEP, MIS18A, MKI67, MMP13, MMP14, MMP2, MMUT, MOB4, MPG, MPL, MPRIP, MPZL2, MPZL3, MRAP2, MRC1, MRPL23, MRPL3, MRPL9, MRPS14, MS4A1, MSANTD4, MSH2, MSL1, MSN, MSRB2, MT2A, MTARC1, MTDH, MTF2, MTHFD2, MTMR10, MTMR11, MTPN, MTSS1, MTX1, MUC21, MVD, MXD1, MYB, MYBBP1A, MYBPC1, MYC, MYH10, MYH11, MYH6, MYH7, MYL12A, MYL2, MYL6, MYL9, MYO10, MYO9B, MYOF, N4BP2L1, NADK, NAGA, NAT10, NAT9, NBEA, NCAM1, NCAN, NCAPG2, NCBP1, NCBP2, NCDN, NCK2, NCOA3, NCOR1, NDRG1, NDUFA1, NDUFB5, NDUFS8, NDUFV3, NECAB3, NEDD4, NEDD9, NEFH, NEK11, NELL2, NEU1, NFAT5, NFE2L2, NFIB, NFIL3, NFKBIA, NHLH1, NHSL1, NID1, NIPA1, NKTR, NMD3, NMU, NNAT, NOAZFP, NOP58, NOTCH1, NOTCH3, NOTCH4, NPIPB3, NPTN, NPY2R, NR0B1, NR2F1, NR4A1, NRAS, NREP, NT5C1A, NT5M, NTPCR, NTS, NUCB2, NUDT9, NUSAP1, NXF1, OBSL1, OCA2, ODAD3, OGG1, OLAH, OPRK1, OR2D2, OR4F16, OR4P4, OR8I2, OR8U1, ORAI2, ORAI3, ORC6, OSBPL1A, OSMR, OXER1, OXSR1, P4HA2, PACRG, PAFAH1B1, PAFAH1B3, PAG1, PAK2, PALMD, PARD6G, PARP2, PARP6, PARPBP, PAX9, PBK, PBX3, PCBP4, PCCB, PCDH1, PCDH9, PCGF5, PCM1, PCNA, PCOLCE, PCP4, PCYT2, PDCD1, PDCD6, PDE1A, PDE4DIP, PDE8B, PDGFA, PDGFB, PDIA5, PDK4, PDLIM3, PDLIM4, PDLIM5, PDZD4, PEG3, PELI1, PEX13, PFDN6, PFN1, PGK1, PGLS, PGR, PGRMC2, PHACTR2, PHF20L1, PHF3, PHLDA2, PHYH, PICALM, PIGF, PIK3C3, PIK3CA, PIK3CB, PIK3CD, PIK3R1, PIM2, PIPOX, PIR, PITX1, PKM, PKMYT1, PKN2, PLA2G2D, PLA2G4A, PLAU, PLCG1, PLCG2, PLEC, PLK1, PLK2, PLOD1, PLOD2, PLPP1, PLPP2, PLPP3, PLXNB2, PLXNC1, PMAIP1, PMP22, PNP, PNPLA3, POGLUT3, POLA1, POLB, POLD2, POLR2B, POLR2G, POLR2J, POLR3C, POLR3F, POM121, POSTN, POU2AF1, PPARA, PPFIA4, PPP1R12B, PPP1R13L, PPP1R14B, PPP3CB, PPP6C, PPP6R1, PPT2, PRCP, PRDX3, PRELP, PREP, PRIM1, PRKACA, PRKACB, PRKAR1B, PRKAR2A, PRKAR2B, PRKCD, PRKCG, PRKDC, PRL, PRODH2, PRPF31, PRPF39, PRRT2, PRSS2, PRSS23, PSAT1, PSMA2, PSMB1, PSMB10, PSMB5, PSMB8, PSMB9, PSMC2, PSMD10, PSMD11, PSMD13, PSMD2, PSMD4, PSMD6, PSMD8, PSME1, PSMF1, PSORS1C2, PTBP1, PTGER2, PTGFR, PTGR1, PTGS2, PTH1R, PTPN12, PTPN14, PTPN2, PTPN21, PTPN6, PTPRA, PTPRC, PTX3, PUM1, PXDN, PXMP2, RAB18, RAB34, RAB3B, RAB4A, RABGAP1, RAD21, RAD23B, RAD51, RAD51C, RAF1, RALA, RANBP1, RANBP3, RARRES1, RASGEF1A, RB1, RBBP4, RBKS, RBL1, RBL2, RBMS1, RBX1, RCAN1, RCAN2, RCVRN, RD3, RELN, RERE, RFC3, RGL1, RGN, RGS2, RGS5, RHAG, RHOD, RHOJ, RIF1, RIOX2, RMND5B, RNF103, RNF130, RNF138, RNF144A, RNF183, RNF213, ROBO2, ROR2, RORA, RPL11, RPL23, RPL26, RPL27A, RPL3, RPL35A, RPL37A, RPL39, RPL7A, RPP25, RPS12, RPS17, RPS19, RPS2, RPS6KA2, RPS6KB2, RPSA, RRM2, RRP1B, RRP9, RRS1, RSRC1, RSU1, RXYLT1, S100A4, S100A6, S100A7, S100A9, S100B, S100P, S1PR2, S1PR4, SAA1, SAA4, SAMHD1, SAR1B, SARDH, SASH1, SBNO2, SCARA5, SCCPDH, SCGB2A2, SCN5A, SCRIB, SDC1, SDC4, SDHA, SDHB, SEC14L1, SEC31A, SELP, SEMA3A, SEMA3E, SEMA6C, SENP6, SERINC5, SERPINB9, SERPINE1, SERPINF2, SESN1, SET, SETBP1, SFRP1, SGO2, SH2B3, SH3BP5L, SHC1, SIGLEC7, SIRT1, SIX4, SKP2, SLAMF1, SLC11A2, SLC12A8, SLC16A1, SLC16A6, SLC18A2, SLC20A1, SLC25A29, SLC25A3, SLC25A32, SLC25A37, SLC29A1, SLC2A1, SLC2A12, SLC35A2, SLC35E2B, SLC38A1, SLC38A11, SLC38A4, SLC39A14, SLC39A6, SLC39A7, SLC48A1, SLC4A7, SLC6A6, SLC8A1, SLC8A2, SLC8A3, SLC9A1, SLCO4A1, SLFN5, SLPI, SMAD5, SMAD6, SMAGP, SMARCB1, SMARCC1, SMIM11, SMOX, SMPD2, SMYD1, SNCA, SNED1, SNRNP25, SNRPB, SNRPF, SOCS2, SOD2, SOD3, SORCS2, SORD, SOS1, SPARC, SPARCL1, SPATS2L, SPDEF, SPG21, SPI1, SPINK4, SPOUT1, SPP1, SPRYD4, SRPK3, SRSF9, SRY, SSB, SST, SSTR5, ST3GAL1, ST3GAL4, ST3GAL5, STAM2, STAT6, STC1, STK10, STK17A, STK24, STK3, STK32B, STK39, STK40, STMN1, STOX2, STRIP2, STX16, STX1B, SULT1A4, SULT1C4, SUSD5, SWAP70, SWT1, SYNGR2, SYP, TACC3, TAF4B, TAOK1, TAP1, TARBP2, TARDBP, TASOR, TATDN3, TAX1BP1, TBC1D30, TBC1D4, TBC1D8B, TBK1, TBX19, TBX5, TCAF1, TCEA1, TCERG1, TCF15, TEK, TERF1, TERF2IP, TERT, TFAM, TFAP4, TFDP1, TFIP11, TFPI, TGFB1, TGFB1I1, TGFB3, TGFBR1, TGFBR2, TGM2, THAP12, THBS1, THBS4, TIA1, TIMP3, TIMP4, TK1, TLE1, TLN1, TLR1, TLR4, TLX2, TMEM11, TMEM156, TMEM205, TMEM213, TMEM33, TMEM38B, TMEM45A, TMPO, TMPRSS2, TNFAIP3, TNFAIP8, TNFRSF10B, TNFRSF17, TNFSF10, TNNT1, TNPO2, TNRC6A, TNS1, TOB1, TOMM34, TP53BP1, TP53INP1, TPI1, TPM2, TPM4, TRAF3IP3, TRAP1, TRAPPC10, TRIM22, TRIP11, TRIP6, TRMT10B, TRMT5, TRMT6, TSPAN5, TSPAN6, TUBA3C, TUBA4A, TUBB, TUBGCP6, TUFT1, TUSC3, TXNRD1, UAP1, UBA52, UBASH3B, UBE2C, UBE2U, UBL4A, UBR2, UCHL1, UGGT1, UGT2B17, UHRF1, ULK1, UNC119, UNKL, UPK1A, UQCRQ, URB2, USHBP1, USP53, VAMP5, VCAN, VDAC2, VDAC3, VMP1, VRK1, VSIG4, VSNL1, VWA5A, WBP11, WBP1L, WDFY3, WDR77, WFS1, WIPF1, WNT5B, WNT8B, WRN, WSB1, WWC1, XAF1, XDH, YPEL1, YWHAE, ZBED8L, ZBTB35, ZBTB5, ZBTB7A, ZCCHC18, ZDHHC11, ZFP1, ZFP36L2, ZFYVE16, ZNF138, ZNF165, ZNF217, ZNF277, ZNF383, ZNF384, ZNF45, ZNF503, ZNF518A, ZNF526, ZNF611, ZNF652, ZNF655, ZNF79, ZSCAN22

Column: ADVS-8-2101458-s006.xlsx-S_Table_8_1_TCGA-Unnamed_81
Caption: Supporting Table 8.1  Click here for additional data file
Genes (1426): A2M, AAMP, ABCA12, ABCD3, ABHD5, ABHD6, ABLIM1, ACACB, ACADSB, ACER3, ACLY, ACSL3, ACTG2, ACTL6B, ACTR2, ACVRL1, ACY1, ADAMTS10, ADAR, ADCY7, ADCYAP1, ADD2, ADD3, ADGRB2, ADH5, ADIPOR1, ADM, ADRA2C, AGGF1, AGL, AGPAT2, AGTPBP1, AGTR2, AJUBA, AKAP12, AKR1C3, AKT1, AKTIP, ALCAM, ALDH1L2, ALDH5A1, ALG10, ALG13, AMD1, AMIGO2, ANGPT1, ANK3, ANKRD11, ANKRD46, ANO3, ANTKMT, ANXA8, AP2B1, APCDD1L, APEH, APH1B, APOBEC3G, APOC4, APP, APRT, AQP3, ARAP2, ARAP3, AREG, ARHGAP10, ARHGAP31, ARHGEF10, ARHGEF11, ARHGEF40, ARID5B, ARIH1, ARL11, ARL6IP5, ARL6IP6, ARMC1, ARMC9, ARPC5, ART1, ASAP1, ASAP3, ASB5, ASCL2, ATCAY, ATF5, ATG13, ATG9A, ATM, ATOH1, ATP5F1A, ATP5F1D, ATP6AP2, ATP6V1A, ATP6V1C1, ATRX, AUH, AURKA, AXL, B3GALNT1, B3GAT1, B3GNT2, B4GALT5, BACC1, BAD, BAIAP2, BAMBI, BAZ2A, BBS4, BCAS4, BCKDHA, BCL10, BCL2L1, BCL2L2, BCL3, BCL7A, BEST1, BEX3, BGN, BHLHE40, BHLHE41, BICC1, BICD2, BICDL2, BID, BIRC2, BIRC3, BIRC5, BIRC7, BLCAP, BLM, BLOC1S3, BLVRB, BMAL1, BMP7, BMPR1B, BNIP3L, BRI3, BRSK2, BSPRY, BTN3A3, BUB1, BYSL, BZW2, C11orf58, C1GALT1, C1orf159, C2orf69, C3, C9orf152, CA2, CA4, CA9, CACNA1B, CACNA1E, CACNA1G, CALD1, CALM1, CALML3, CAMK4, CANX, CAP1, CAP2, CAPN5, CASP4, CASP8AP2, CAV1, CAVIN1, CBL, CCDC107, CCDC47, CCDC6, CCDC85B, CCDC86, CCL13, CCL8, CCN4, CCNB1, CCNB3, CCNC, CCND1, CCND2, CCND3, CCNE1, CCNE2, CD163, CD1E, CD200, CD24, CD244, CD248, CD34, CD3E, CD47, CD48, CD55, CD5L, CD68, CD79A, CD84, CD96, CDC14B, CDC16, CDC42, CDC42EP3, CDC42EP4, CDC45, CDH12, CDH16, CDK1, CDK18, CDKN1A, CDO1, CEBPA, CEBPD, CELF2, CENPA, CENPC, CENPF, CENPN, CEP57, CEP76, CFI, CFL2, CFP, CH25H, CHCHD1, CHEK2, CHM, CHMP4B, CHORDC1, CHRNB4, CHST12, CHST3, CIAPIN1, CINP, CITED1, CKS2, CLCF1, CLCN2, CLDN3, CLDN5, CLDN9, CLGN, CLIC4, CLIP4, CLMB, CLOCK, CLSPN, CLTA, CLU, CLXN, CMBL, CMC2, CMTM3, CNEP1R1, CNIH2, CNMD, CNOT1, COA4, COBLL1, COCH, COL15A1, COL18A1, COL1A1, COL2A1, COL4A1, COL4A2, COPS3, COPS8, CORO1C, COX4I1, COX7A1, CPEB1, CPSF3, CRCP, CREM, CRYBG2, CS, CSF1, CSF3R, CSGALNACT1, CSMD2, CSN3, CSNK1A1, CSPP1, CST5, CST7, CTBP2, CTNNB1, CTPS1, CTRB1, CTSB, CTSH, CTSL, CTSO, CUTC, CX3CL1, CXCL10, CXCL12, CXCL14, CXCL17, CXCL3, CYP11A1, CYP1B1, CYP27A1, CYP27B1, CYP51A1, DAB2, DACH1, DAP, DBN1, DCAF5, DCAF7, DCK, DCLRE1B, DCTN4, DCXR, DDAH2, DDC, DDHD2, DDIT3, DDO, DDR2, DDT, DDX18, DDX39A, DEAF1, DEFB116, DEK, DFFA, DFFB, DGAT1, DHCR24, DICER1, DLG3, DLGAP5, DMD, DMPK, DNAJB2, DNAJB9, DNAJC7, DNASE1L3, DNM1L, DOK1, DPP4, DPPA4, DPYS, DPYSL3, DPYSL4, DRC3, DRD1, DSG2, DSP, DST, DTYMK, DUSP4, DUSP6, DUSP7, DUSP9, DUT, DYNC2LI1, DYRK3, E2F1, E2F7, EAF2, ECT2, EDC3, EDN3, EEA1, EEF1B2, EEF1D, EEF2, EFNA5, EFNB3, EHD1, EHD2, EIF1, EIF3A, EIF3B, EIF3H, EIF4EBP2, EIF5A, EIF6, ELANE, ELF3, ELFN1, ELOC, ELP5, EMP1, EMP2, EMP3, ENAH, ENDOG, ENPP5, ENTPD7, ENY2, EPC1, EPHB2, EPHX1, ERAL1, ERBB2, ERCC1, EREG, ETV1, ETV5, EVI2A, EVPL, EXOSC8, EXT1, EYA1, F2RL1, F3, F8A1, FABP4, FABP5, FAM117A, FAM53A, FAM89B, FANCF, FAR1, FAS, FASTKD1, FAT1, FBF1, FBLIM1, FBLN1, FBLN5, FBN1, FBXL20, FBXO5, FCER2, FEN1, FEZ1, FGA, FGF5, FGFR4, FILIP1L, FKBP3, FLNA, FLNC, FLRT2, FLRT3, FLT3LG, FMN2, FMOD, FN1, FOS, FOXF1, FOXG1, FOXN3, FOXP1, FRK, FRMD6, FTH1, FURIN, FUT2, FXR1, FXYD3, FYN, FZD1, GAB1, GABPA, GABRA6, GABRB2, GADD45B, GADD45G, GAL3ST3, GALK1, GALNS, GALNT4, GALR3, GAPT, GAS6, GAS7, GASK1B, GAST, GATA2, GATAD1, GBP4, GCH1, GCHFR, GDAP1, GDF11, GDPD1, GEM, GGA1, GGA2, GGCT, GGH, GHR, GIMAP7, GLDC, GLRA1, GMNN, GNA14, GNAI1, GNAI2, GNAQ, GNAT2, GNAZ, GNB2, GNB3, GNB4, GNG3, GNG7, GNGT1, GNMT, GOLGA3, GOLT1B, GPR158, GPR27, GPR37, GPR65, GPX3, GRB2, GRIA4, GRIP1, GRK2, GSS, GTF2H1, GTF2H2, GZMK, H1-10, H2AC19, H2AZ2, H2BC12, H3-3B, H3C10, H3C12, H3C6, H4C11, H4C14, H4C3, H4C5, HAGH, HAND1, HBB, HBD, HCRT, HDAC5, HDC, HEXB, HEY1, HIF1A, HINFP, HLA-B, HLA-DOB, HLA-DQB1, HLA-DRB4, HLA-DRB5, HLA-E, HLA-F, HLA-G, HMGA2, HMGCL, HMGCS2, HMMR, HNRNPDL, HNRNPR, HNRNPU, HOXB2, HOXB5, HOXB7, HOXC5, HPCA, HPCAL1, HPN, HRAS, HSP90AB1, HSPA13, HSPA1L, HSPB8, HTATIP2, HTR2B, HTR2C, HYAL2, HYAL4, IARS1, ICA1, ID2, IDH1, IDH2, IFI30, IFIT1, IFIT2, IFITM1, IFNA7, IFNG, IFRD1, IGF2BP3, IGFBP1, IGFBP4, IGLL1, IGSF8, IK, IKBKG, IL10RA, IL10RB, IL13RA1, IL15RA, IL17RA, IL18R1, IL1R1, IL2RB, IL2RG, IL7, ILF2, IMPA2, INCENP, INIP, INPP5A, INSL3, INSL6, INTS4, IQCB1, IREB2, IRF3, IRF8, IRS1, IRS2, ISYNA1, ITGA10, ITGA2, ITGA4, ITGA6, ITGB2, ITGB8, ITPK1, ITSN1, JAG2, JAK1, JCHAIN, JMJD1C, JPH1, KALRN, KANK2, KANK3, KAT2A, KATNBL1, KATNIP, KBTBD11, KCNA4, KCNC4, KCNH7, KCNN1, KCTD17, KCTD18, KCTD4, KDM3A, KDM4A, KDR, KIF20B, KIFC1, KIR2DL2, KIT, KLC2, KLF11, KLF15, KLF2, KLF7, KLF9, KLHL26, KLHL42, KLK3, KLK6, KLK7, KMT2A, KNOP1, KPNA2, KPNA6, KRT15, KRT75, KRT8, KRTAP3-1, KYNU, LAGE3, LAMA5, LAMB2, LAMC1, LAP3, LAPTM4B, LARP4B, LAX1, LBH, LBP, LCA5, LCN2, LCP2, LDHA, LEF1, LEFTY1, LEFTY2, LGALS12, LILRA5, LIMK2, LIN9, LIPA, LIPE, LIPG, LMBRD1, LMNB1, LPAR1, LPCAT1, LPCAT2, LRATD1, LRMDA, LRP5, LRP6, LRRC15, LRRC66, LSP1, LSR, LTA, LUC7L3, LUZP1, LUZP2, LY6D, LY6K, LY75, LYL1, LYN, LYPD2, M6PR, MAF, MAFG, MAGED2, MAGI2, MAK16, MAOA, MAP2K1, MAP2K4, MAP3K20, MAP3K5, MAP3K7CL, MAP4K3, MAPDA, MAPK13, MAPK3, MAPK6, MAPK9, MAPKAPK2, MAPKAPK3, MAPKAPK5, MAPKBP1, MAPT, MATK, MBTPS1, MC1R, MCC, MCL1, MCM10, MCM7, MCTP2, MDFIC, MDM2, MED20, MFAP2, MFAP4, MFAP5, MFSD12, MGAT4B, MGP, MID1IP1, MKNK2, MLH1, MMP9, MND1, MOBP, MORC4, MPEG1, MPP1, MRE11, MREG, MRPS11, MRPS14, MS4A6A, MSH6, MSMB, MSMO1, MSTN, MSX1, MT-CO3, MT1X, MTARC2, MTCL2, MTF2, MTHFD1, MTHFD2, MTHFS, MTMR4, MTRF1, MTX1, MVD, MXD3, MXD4, MYB, MYH6, MYH9, MYL3, MYL9, MYLK4, MYO1C, MYO5A, MYO6, MYOC, NANS, NAPSA, NARS1, NAT1, NBAS, NBL1, NCALD, NCBP1, NCF4, NCOA2, NCOR2, NDEL1, NDRG1, NDRG4, NDUFA1, NDUFAF2, NDUFB4, NDUFB6, NDUFC2, NDUFS4, NDUFV2, NEBL, NECTIN3, NEK1, NELFCD, NELL2, NET1, NEUROD4, NEXN, NFE2L1, NFIA, NFIL3, NFKBIA, NFU1, NHERF1, NHERF2, NHLH2, NHS, NINL, NLGN4Y, NLRP5, NME1, NME2, NME4, NMT1, NOD2, NOP56, NPFFR2, NPNT, NR0B1, NR2F2, NR4A3, NRBP1, NRP1, NRTN, NUCKS1, NUF2, NUP153, NUP160, NUP37, NUP43, NUSAP1, OAF, OBSL1, ODC1, OLA1, ONECUT1, OPRK1, OR1F1, OR2C1, OR2D3, OR2W3, OR4C16, OR52W1, ORC1, OSBPL1A, OSBPL6, OSBPL9, OTOP3, OTP, OXTR, PACSIN3, PADI4, PAFAH1B3, PAK2, PAK5, PARD6A, PARD6B, PARG, PAX7, PAX9, PBDC1, PCCB, PCDH12, PCDHB16, PCF11, PCMT1, PCNA, PCP4, PDCD4, PDE1B, PDE9A, PDGFD, PDK1, PDK3, PDLIM1, PDLIM4, PDLIM7, PENK, PEPD, PERP, PES1, PEX12, PEX6, PFDN2, PGAP3, PGBD5, PHB2, PHF7, PHGDH, PHLDA3, PHLDB2, PHLPP1, PHOSPHO1, PI3, PIK3CB, PIK3CD, PIK3R1, PIK3R2, PIK3R3, PIP4K2A, PIP5K1B, PITPNB, PITRM1, PLA2G12A, PLAAT4, PLAC8, PLAG1, PLAUR, PLCG1, PLCG2, PLD1, PLD3, PLEKHB1, PLGRKT, PLIN1, PLK2, PLK4, PLOD2, PLSCR1, PLXNA4, PMP2, PMP22, PMS1, PNISR, PNKD, PNLIP, PNP, PNRC1, POC1B, POLA1, POLE, POLE2, POLR1B, POLR2H, POLR2K, PON1, POU2AF1, PPIB, PPID, PPIL6, PPME1, PPP1R12A, PPP1R13L, PPP1R15A, PPP1R1A, PPP1R2C, PPP1R3B, PPP1R3C, PPP2R1A, PPP2R2A, PPP2R5A, PPP3CA, PPP6C, PPTC7, PPY, PRAF2, PRC1, PRDX3, PRDX5, PRIM1, PRKACA, PRKACB, PRKACG, PRKAG3, PRKAR2A, PRKAR2B, PRKCA, PRKCD, PRKCE, PRKCG, PRKCH, PRKX, PRLR, PRMT7, PROC, PROX1, PRPS2, PRR3, PRTN3, PSAP, PSMA3, PSMB1, PSMB2, PSMC1, PSMC3, PSMD11, PSMD12, PSMD3, PSMD5, PSMD6, PSMD9, PSME1, PSME2, PSRC1, PTAR1, PTDSS1, PTGDS, PTGER4, PTGS2, PTPN18, PTPRD, PTRHD1, PTTG2, PUF60, PVALB, PVR, PXDN, QDPR, QSER1, RAB13, RAB30, RAB6A, RABGAP1L, RAC2, RALGPS2, RAMAC, RANBP2, RAP1GAP2, RAPGEFL1, RASA3, RASGRP3, RBBP4, RBM25, RBM39, RBPJ, RBPMS, RCAN2, RECK, REG1A, RELT, REST, RFC1, RFC4, RFPL2, RGCC, RGS16, RHEB, RHOBTB1, RHOBTB3, RIMKLB, RIPK1, RIPOR3, RIT1, RNASET2, RND1, RNF139, RNF145, RNF149, RNF213, RNF31, ROM1, RPE, RPGR, RPL10, RPL10A, RPL11, RPL12, RPL26, RPL27A, RPL28, RPL37, RPL38, RPL6, RPL8, RPLP1, RPS10, RPS27, RPS3, RPS6KA1, RPS6KA3, RPS6KA4, RPS7, RPTOR, RPUSD3, RRBP1, RRM1, RSAD2, RTEL1, RTL6, RTN4, RTN4R, RUNDC3B, RWDD1, RXRA, RYR2, S100A10, S100A13, SAC3D1, SAMM50, SAMSN1, SATB2, SC5D, SCAMP4, SCAMP5, SCD, SCD5, SCGB1D2, SCN7A, SCN9A, SDC1, SDC3, SDHB, SDHC, SEC61A1, SECISBP2L, SEL1L2, SEL1L3, SELE, SELENBP1, SELENOH, SELENOM, SELENOW, SEMA3C, SEMA6B, SEPHS2, SERINC1, SERPINA1, SERPINB2, SERPINE1, SERPINF1, SERPINI1, SFN, SFPQ, SFRP1, SFRP2, SFXN3, SGK3, SGMS1, SH2B1, SH3YL1, SHC1, SHC2, SHKBP1, SHMT1, SHOX2, SIK2, SIN3B, SIPA1, SIRPA, SKP2, SLAMF9, SLC12A2, SLC16A3, SLC17A5, SLC18A1, SLC18A2, SLC1A1, SLC1A2, SLC20A1, SLC22A1, SLC25A11, SLC25A26, SLC25A37, SLC26A3, SLC27A3, SLC28A2, SLC2A4RG, SLC30A1, SLC31A2, SLC34A2, SLC35C1, SLC39A3, SLC44A4, SLC46A3, SLC4A10, SLC6A9, SLC7A11, SLC8A2, SLC8A3, SLCO4A1, SLIT1, SLITRK6, SMAD6, SMARCA4, SMARCC1, SMC4, SMC5, SMDT1, SMG5, SMPD2, SNCAIP, SNRNP40, SNRPA1, SNRPD3, SNRPF, SNRPG, SNX17, SNX24, SNX27, SOCS2, SOD1, SORD, SOS1, SOX18, SPARC, SPDYA, SPECC1L, SPINK1, SPP1, SPTSSA, SQSTM1, SRGAP2, SRI, SRP19, SRPX, SRSF2, SRSF7, SSNA1, SSPN, SSR3, SSTR4, SSU72, ST6GALNAC2, ST8SIA2, STAM2, STAMBP, STAT4, STC1, STC2, STIM1, STING1, STK10, STK17B, STK25, STS, STT3A, STX3, SULF1, SULT1B1, SULT2A1, SUPT3H, SUSD2, TAB1, TACC3, TAF5, TANC2, TAP1, TBXAS1, TCERG1, TCF3, TCIM, TEAD1, TENT4A, TERF2, TERF2IP, TET2, TF, TFAP2C, TFDP1, TFEC, TFF2, TFF3, TFPI, TFPI2, TGFB1, TGFBR1, THBS1, THBS2, THOC1, THOC2, TIMCC, TIMP2, TIMP4, TIPE3, TKT, TLE2, TLE3, TLR5, TM4SF1, TMC5, TMED3, TMEM102, TMEM26, TMEM45B, TMF1, TMT1B, TNC, TNFAIP1, TNFAIP3, TNFRSF10B, TNFRSF11B, TNFSF10, TNIP2, TNN, TNNC2, TNNT3, TNRC6B, TNRC6C, TOB1, TOR4A, TP63, TPM4, TPMT, TPP1, TPX2, TRA2A, TRAF3IP2, TRAPPC10, TRAPPC2, TRAPPC9, TRIB3, TRIM25, TRIM38, TRMT1, TRRAP, TSC22D3, TSG101, TSPO, TTC19, TTC27, TTR, TUBA4A, TUBB2A, TUBB3, TXN, TXNDC9, UBA3, UBAP2, UBB, UBE2A, UBE2E2, UBE2J1, UBE2M, UBE2Z, UCK1, UCK2, UCMA, UGT1A9, UGT2B10, UGT2B15, UGT8, UHMK1, UHRF1, UNC5C, UPP2, USP10, USP34, USP42, USP46, USP53, USP9X, VAMP7, VANGL2, VAPB, VAV1, VCAM1, VCL, VDR, VPS13C, VPS13D, VPS33B, WAC, WARS1, WDR37, WDR45, WFS1, WNT10B, WNT2, WT1, WTAP, WWP1, WWTR1, XBP1, XDH, XPR1, XRCC3, XRCC4, YBX1, YBX3, YIPF5, YWHAG, YY1, ZCCHC14, ZCCHC24, ZEB1, ZFP36, ZHX3, ZIC1, ZMYM2, ZMYND8, ZNF100, ZNF117, ZNF230, ZNF318, ZNF43, ZNF697, ZNF777, ZNF79, ZNFX1, ZNRF3, ZYX
